Paper: PMC8328991
Gene lists read by software from the paper's tables and supplementary files (Rummagene). Names were converted to human gene symbols, whatever the organism studied; row order is not kept.

Column: 41598_2021_95068_MOESM3_ESM.txt--Name
Caption: Supplementary Information 3
Genes (491): MARCKSL1 SLC16A6 TTK ECHDC3 PLP1 LVRN CKS2 ADM RNF150 CXCL2 SCARA5 BAMBI LAMP3 SGCG COL10A1 PTTG1 KRT5 ALDH1A1 MEST RACGAP1 DPT LPL RERGL RRAS2 SYNE4 H2BC21 HSPB6 NR3C2 COL5A1 GPR160 LSR ANXA1 MLPH CCN5 SRPX RAB25 AKR1C3 KLF4 GALNT7 ACSL1 TFF1 KRT8 RGS1 S100B CKMT2 MAPK13 CLDN3 MFAP4 AP1M2 CCDC3 GPD1 C14orf180 FLVCR1 PLAAT3 CDCA5 TK1 ADH1C RGN GSTM5 TLCD1 SFRP1 SDC1 ANGPTL4 MME MMP13 IGSF9 VCAN TNMD CAV2 FSIP1 IRF7 MELK UBE2T COXFA4L3 RAD51AP1 ASPM ZBTB16 TF FOSB ENPP2 ADAMTS1 AIFM2 OGN NIPSNAP3B COL5A2 S100P TSHZ2 MMP9 RASD1 PTX3 SLC44A4 VGLL3 LRRC15 COL11A1 TRARG1 KRT14 WIF1 H2BC5 BIN1 DTL SPX TOP2A FMO2 CXCL9 HOXC10 ANKRD29 PALMD ALDOC FGFR3 PRSS8 ASPN MEOX2 CRYAB PRR15L INHBA HSPB2 DAAM2 RBPMS2 CRABP2 HBB AK5 TMEM100 PAFAH1B3 SEMA3G BMPR1B SLC2A10 COL6A6 PI16 ACACB CXCL13 CHRDL1 FOLR1 CNTNAP2 ACADL KLHL13 RNASE4 MB GYG2 SLC19A3 CITED1 OLR1 CDK1 KRT18 CCL28 BUB1B DMD MEOX1 SOSTDC1 CDO1 PRELP TMTC1 PDK4 HSD17B6 PRR15 CFD COL3A1 RBP7 SACK1D FAM13A BPIFB1 ERP27 TPX2 PLIN4 SCGB3A1 ADRB2 LYZ CORO2A NRN1 SYNM MUC1 LIFR PCOLCE2 ACVR1C COMP MRAS GNAI1 PROS1 MFAP2 SULF1 ARNT2 ACKR1 IGSF10 BMP2 PPL MRAP ITIH5 CDKN2C MMP3 NPR1 ITM2A TACC3 ECRG4 RSAD2 FOXM1 CALB2 GDF10 CTHRC1 BBOX1 CREB3L4 ADHFE1 UBE2C ESRP1 THBS2 SLC7A5 BGN RHOH ABCA8 CLMP DLGAP5 NDN TGFBR3 TLN2 MT1M LGALS12 KLB PCLAF NEK2 TRIM59 KIF4A PLPP2 IFI6 MRC1 EHD2 LHFPL6 HSPB7 FBLN5 CXCL10 BTNL9 ADH1B ANLN HCAR3 CSN1S1 SPP1 H2BC12L OSR1 FHL1 FN1 TM4SF18 ISG15 CDKN3 CASQ2 PTPRZ1 GPIHBP1 MCAM NUF2 TMEM220 CTNNAL1 EFEMP1 ZWINT LAMP5 GATA3 SYNDIG1 CST1 CLGN CENPF EZH2 IGFBP6 RBP4 CCDC69 CCNB1 GNG11 TPD52 KRT19 POSTN TNS1 DSP NUSAP1 ANGPTL1 RRM2 SCN4B CA4 CFL2 ECM2 PAMR1 AURKA ATP1A2 TRIP13 CD300LG APOD PLSCR4 UHRF1 KL CLDN5 GALNT15 GPC3 SLC7A10 TIMP4 CAVIN2 SPINT2 BIK IFI44L PRC1 LAMB3 PKDCC FNDC1 ID4 CFH HRCT1 GJB2 TSPAN1 CAVIN1 EPCAM PLAC9 PCDH18 CYYR1 IGF1 AKR1C1 GINS1 PTN SLC16A7 MYOM1 PBK ANG GPX3 DDR2 FOS TSPAN7 ACSM5 MTARC1 AKAP12 HOXA5 APOBEC3B ACSS2 PRKAR2B MYZAP SBK1 GHR PLPP4 VMP1 MYOC CAV1 ITGA7 FGFBP2 HLF FAM107A AOX1 THRSP ZG16B VIT SH3BGRL2 TFPI2 GPR146 ADAMTS5 CIDEA RSPO3 ASPA CA3 SOD3 FABP5 SQLE ALKAL2 ANXA9 HMGB3 FABP4 SPRY2 COL1A2 KLK5 ADIPOQ HSD11B1 LMOD1 IRX1 DEFB132 CDKN1C ADRA2A FAM162B PPP1R1A CDC20 EBF1 VLDLR CNN1 NTRK2 AGR2 P2RY14 CCNE2 AMOTL2 BCHE NDC80 RELN OPRPN APCDD1 CAPN6 FOXA1 HOXA7 LRRN4CL PLA2G4A ATAD2 INMT SACK1H CHL1 PPP1R14A FERMT2 TMC4 CLDN8 LARP6 EGFLAM JPT1 CRYBG3 SPAG1 GLYAT HLA-DQA1 CEACAM5 H2BC9 ANGPT1 SLC12A8 HMMR CD24 DGAT2 MXRA5 EPN3 H2BC12 INAVA PDE2A SOX11 LEP AOC3 MAOA MEIS2 RAB26 TSLP PCK1 DEFB1 ENTREP1 KIF20A JAM2 FGF2 DEPP1 HP ANKRD35 MRGPRF PPARG TWIST2 NAT1 CALML5 CRISP3 CDH1 CD36 CREB5 TOX3 GALNT6 S100A14 CEACAM6 CXCR4 LYVE1 PLIN1 PCDH9 EDNRB TMEM132C COX7A1 HOOK1 ANKRD30A ABLIM3 AGR3 MMP11 LIPE SCGB1D2 MAMDC2 GPRC5A EPDR1 CIDEC CTSG KLHL31 MYBPC1 LRRN3 MMP1 IL33 CLIP4 WASF3 ABCA6 PENK FXYD1 NMB RET ADIRF G0S2 KIF11 FAP KMO IRS2 ERBB2 CCN4 CEP55 S100A7 PAQR4 GPAM KIT SORBS1 CXCL11 OXTR TNNT1 ADAMDEC1 MMP10

Column: 41598_2021_Article_95068.nxml--Rank_methods_in_CytoHubba
Caption: The PPI network of the 51**2**  Hub genes for highly expressed genes ranked by different CytoHubba methodsFN1CDH1PPARGMMP9FGF2ERBB2EZH2FOSIGF1SPP1
Genes (10): CCNB1 UBE2C TOP2A EZH2 AURKA CDK1 RRM2 FOXM1 ASPM CDKN3

Column: 41598_2021_Article_95068.nxml--Unnamed_2
Caption: The PPI network of the 51**2**  Hub genes for highly expressed genes ranked by different CytoHubba methodsFN1CDH1PPARGMMP9FGF2ERBB2EZH2FOSIGF1SPP1
Genes (10): CDK1 PPARG CDH1 MMP9 FN1 AURKA FOXM1 FGF2 EZH2 CCNB1

Column: 41598_2021_Article_95068.nxml--Unnamed_3
Caption: The PPI network of the 51**2**  Hub genes for highly expressed genes ranked by different CytoHubba methodsFN1CDH1PPARGMMP9FGF2ERBB2EZH2FOSIGF1SPP1
Genes (10): MMP9 FGF2 CDK1 EZH2 FN1 FOXM1 CCNB1 CDH1 PPARG ERBB2

Column: 41598_2021_Article_95068.nxml--Unnamed_4
Caption: The PPI network of the 51**2**  Hub genes for highly expressed genes ranked by different CytoHubba methodsFN1CDH1PPARGMMP9FGF2ERBB2EZH2FOSIGF1SPP1
Genes (10): IGF1 FGF2 FOS ERBB2 DMD FN1 CDH1 POSTN PPARG EZH2

Column: 41598_2021_Article_95068.nxml--Unnamed_5; 41598_2021_Article_95068.nxml--Unnamed_8
Caption: The PPI network of the 51**2**  Hub genes for highly expressed genes ranked by different CytoHubba methodsFN1CDH1PPARGMMP9FGF2ERBB2EZH2FOSIGF1SPP1
Genes (10): FOS FN1 ERBB2 MMP9 PPARG DMD IGF1 CDH1 EZH2 FGF2

Column: 41598_2021_Article_95068.nxml--Unnamed_6; 41598_2021_Article_95068.nxml--Unnamed_7; 41598_2021_Article_95068.nxml--Unnamed_9
Caption: The PPI network of the 51**2**  Hub genes for highly expressed genes ranked by different CytoHubba methodsFN1CDH1PPARGMMP9FGF2ERBB2EZH2FOSIGF1SPP1
Genes (10): MMP9 FN1 PPARG IGF1 EZH2 ERBB2 FOS SPP1 FGF2 CDH1
